Paper: PMC7532073
Source: Rummagene, which extracts columns of genes from supplementary tables. Genes are given as human symbols even where the study used another organism, and not in the table's order.

Column: ott-13-9611.nxml--Target_Genes
Caption: Taken together, these studies have suggested that miR-424 performs different functions in various cancers (**Table 1**)  The Function of the Target Gene of miR-424 in Difference CancersEGFRTRIM29KIF23CHEK1KDM5BChk1E2F7NSD2CCNE1DCLK1AKT3 PSAT1SCN4BRICTORARK5YAP1MYBAKT3TGFBR3SAMD7SOCS6WEE1TNFAIP1E2F6FASNLGALS3PD-L1PD-L1 PD-1 CD80 CTLA-4WWC1 SAV1 LATS2IGF1R BCL-2SMURF1APTXPRKCD WEE1PCNACDC42STAT3CLU2ESR1E2F1CARM1PLSCR4VEGFAFGF2LATS1
Genes (37): AKT3, APTX, CARM1, CCNE1, CD274, CDC42, CHEK1, CLU, DCLK1, E2F1, E2F6, E2F7, EGFR, ESR1, FASN, FGF2, KDM5B, KIF23, LATS1, LGALS3, MYB, NSD2, NUAK1, PCNA, PLSCR4, RICTOR, SAMD7, SCN4B, SMURF1, SOCS6, STAT3, TGFBR3, TNFAIP1, TRIM29, VEGFA, WEE1, YAP1
